Paper: PMC4165575
Gene lists read by software from the paper's tables and supplementary files (Rummagene). Names were converted to human gene symbols, whatever the organism studied; row order is not kept.

Column: v1.xml-Table_1-Gene
Genes (9): CARD14, IL1RN, IL36RN, MEFV, MVK, NLRP3, NOD2, PSMB8, PSTPIP1
